Source: Rummagene, which extracts columns of genes from supplementary tables. Genes are given as human symbols even where the study used another organism, and not in the table's order.

Genes (8): ACTA2 AQP1 GJB1 NPY NR4A2 PCP4 PENK SYT2
Column: ADVS-12-e05456-s001.pdf-7-Unnamed_1

Genes (8): C1QL2 HBA2 KRT17 MBP MOG NEFH PCP4L1 SCGB2A1
Column: ADVS-12-e05456-s001.pdf-7-Unnamed_2

Genes (8): BCAS1 CLDN11 FRMPD2 HBB NEFM SCGB1D2 SEMA3E TPM2
Column: ADVS-12-e05456-s001.pdf-7-Unnamed_3

Genes (8): ALPL CARTPT GFAP HBA1 ISLR MYL9 PLCH1 TFF1
Column: ADVS-12-e05456-s001.pdf-7-Unnamed_4

Genes (9): AGR3 CRHBP HPCAL1 RORB ST18 TAGLN TBR1 TP53INP2 VAMP1
Column: ADVS-12-e05456-s001.pdf-7-SURF

Genes (9): AGR2 CALB1 CORT CPB1 KLK6 PAQR6 RELN SMYD2 SV2C
Column: ADVS-12-e05456-s001.pdf-7-Unnamed_5

Genes (8): ADRA1D CALD1 DIRAS2 FGF1 PIP RIT2 SLC5A11 SST
Column: ADVS-12-e05456-s001.pdf-7-Unnamed_6

Genes (9): CLSTN2 CTXN3 LAMP5 MGP MOBP MT1G PLIN1 PLP1 TOX
Column: ADVS-12-e05456-s001.pdf-7-Unnamed_7

Genes (8): ABCA8 COL1A1 CXXC4 G0S2 GPX3 PDE1A PPP4R4 PRR3
Column: ADVS-12-e05456-s001.pdf-7-Unnamed_8

Genes (9): ADRA2A AIF1L CALB2 COL1A1 GLDN NEFL STON2 TMSB10 UBN2
Column: ADVS-12-e05456-s001.pdf-7-Unnamed_9

Genes (7): ALPL CUX2 GAL HBA2 MOG NPY SLITRK4
Column: ADVS-12-e05456-s001.pdf-8-Unnamed_1

Genes (6): C1QL2 FSTL5 GPIHBP1 HBB NEFH SCGB1D2
Column: ADVS-12-e05456-s001.pdf-8-Unnamed_2

Genes (7): CALB2 GJB1 HBA1 NGEF PCSK1 SCGB2A1 STMN2
Column: ADVS-12-e05456-s001.pdf-8-Unnamed_3

Genes (7): ACTA2 ERMN KCNC1 NEFL PENK TFF1 UST
Column: ADVS-12-e05456-s001.pdf-8-Unnamed_4

Genes (7): AGR2 C21orf91 CARTPT CPB1 PLCH1 RARB SYT2
Column: ADVS-12-e05456-s001.pdf-8-Unnamed_5

Genes (7): COL1A1 CORT NEFM RNF215 RPRM SLC5A11 VIP
Column: ADVS-12-e05456-s001.pdf-8-Unnamed_6

Genes (7): CALB1 MAG PARM1 PIP RIT2 TPM2 TUBA4A
Column: ADVS-12-e05456-s001.pdf-8-Unnamed_7

Genes (8): CRHBP FGF9 FRMPD2 HHIP HPCAL1 MGP SNCB TAGLN
Column: ADVS-12-e05456-s001.pdf-8-Unnamed_8

Genes (6): CALD1 CCND1 CTXN3 OXR1 SAA2 SLC25A4
Column: ADVS-12-e05456-s001.pdf-8-Unnamed_9

Genes (10): ATP1B1 CST3 HBB MBP MT-CO1 NEFL PLP1 SNAP25 SST TMSB10
Column: ADVS-12-e05456-s001.pdf-9-Unnamed_1

Genes (11): ACTB CNP GAD1 GPM6A HBA2 MT-CO2 NEFM PCP4 PLP1 SCGB1D2 SLC1A2
Column: ADVS-12-e05456-s001.pdf-9-Unnamed_2

Genes (11): CHN1 CLU CRYAB GFAP HBA1 MGP MT-CO3 NEFH NME7 PVALB SNAP25
Column: ADVS-12-e05456-s001.pdf-9-Unnamed_3

Genes (10): APOE ENC1 KRT17 MOBP MT-ND3 SNAP25 TAC1 TF TFF1 TUBA1B
Column: ADVS-12-e05456-s001.pdf-9-Unnamed_4

Genes (9): AQP4 CRYAB CXCL14 MBP MT-ND1 MUC1 NRGN SYT1 UCHL1
Column: ADVS-12-e05456-s001.pdf-9-CFS

Genes (10): CNP DIRAS2 GAD2 GJA1 LRRC75A MAG MAP1B MT-ND5 TFF3 TUBB2A
Column: ADVS-12-e05456-s001.pdf-9-Unnamed_5

Genes (9): AGT CCK DIRAS2 GNAS KRT19 MT-ATP6 S100B SYNC TUBA1B
Column: ADVS-12-e05456-s001.pdf-9-Unnamed_6

Genes (9): ATP1B2 AZGP1 FTH1 GPM6A PTGDS SLC17A7 SLC6A1 STMN1 VSNL1
Column: ADVS-12-e05456-s001.pdf-9-Unnamed_7

Genes (11): CHN1 CLDND1 COX6C CPE JCHAIN MT-ND4 SCGB2A2 SLC32A1 SNCG TF XBP1
Column: ADVS-12-e05456-s001.pdf-9-Unnamed_8

Genes (9): BCAS1 MOBP MT-CO1 MT-ND2 MT3 NRGN SLC17A7 SPTBN1 TMSB10
Column: ADVS-12-e05456-s001.pdf-9-Unnamed_9

Genes (11): ATP1B1 CCK DIRAS2 HBA2 HPCAL1 MT-ATP8 MT-ND4L NEFM PCP4 PLP1 RTN1
Column: ADVS-12-e05456-s001.pdf-10-Unnamed_1

Genes (11): CABP1 ENC1 HBB HOPX MOBP MT-ATP8 NAP1L3 NEFL SCGB1D2 TMSB10 YWHAH
Column: ADVS-12-e05456-s001.pdf-10-Unnamed_2

Genes (10): APOE ATP1A1 ENC1 MAG MT-CO3 NPY SNCG STMN1 TUBB2A VSNL1
Column: ADVS-12-e05456-s001.pdf-10-Unnamed_3

Genes (10): DLGAP1 GJA1 MEF2C MT-CO2 MT-ND2 NEFL NPTN SCN1B SNCA TF
Column: ADVS-12-e05456-s001.pdf-10-Unnamed_4

Genes (12): ANXA6 DCLK1 ERMN HOPX MT-ND5 MUC1 NCS1 NRXN1 PGM2L1 RGS4 SLC1A2 VGF
Column: ADVS-12-e05456-s001.pdf-10-BayesTME

Genes (10): ATP1A2 CRYM KRT19 LMO4 MT-ND3 MT-ND4L PHYHIPL PPP3R1 SCG5 STMN2
Column: ADVS-12-e05456-s001.pdf-10-Unnamed_5

Genes (11): ATP2B1 CAMK2A CHN1 CLDN11 CST3 G3BP2 INA MT-ND6 NPTN PFKP SST
Column: ADVS-12-e05456-s001.pdf-10-Unnamed_6

Genes (12): ATP1B2 C11orf87 CABP1 CNP MGP MT-CO1 MT-ND1 NPTXR RBFOX1 SLC24A2 TSPYL4 VSNL1
Column: ADVS-12-e05456-s001.pdf-10-Unnamed_7

Genes (12): AQP4 C11orf87 HLA-B MBP MDH1 MT-ATP6 MT-CYB NELL2 NSG2 PPP3CA TCEAL7 TUBA1B
Column: ADVS-12-e05456-s001.pdf-10-Unnamed_8

Genes (11): CYP46A1 DIRAS2 HLA-A LY6H MDH1 MT-ND3 NSF PPP3R1 SLC1A3 SPP1 YWHAH
Column: ADVS-12-e05456-s001.pdf-10-Unnamed_9

Genes (7): CKB CRYAB CYP2A6 FAM3B FNDC1 MMP9 OGN
Column: ADVS-12-e05456-s001.pdf-11-Unnamed_1

Genes (8): ALB COL8A1 FRZB RPS12 SAA1 SAA2 SLC11A1 SLC6A8
Column: ADVS-12-e05456-s001.pdf-11-Unnamed_2

Genes (10): AMY2B COXFA4 CYP1A2 FGL1 JCHAIN RPS27A SLC15A3 SLC2A1 SLIT3 UNC5B
Column: ADVS-12-e05456-s001.pdf-11-Unnamed_3

Genes (10): CLDN5 COL4A1 FGL1 GSTA1 HAMP PABPC1L PIGZ RPL22 SAA1 TREM2
Column: ADVS-12-e05456-s001.pdf-11-Unnamed_4

Genes (8): AREG COL4A2 FOXS1 GNMT LILRB4 NDRG1 ORM1 SAA2
Column: ADVS-12-e05456-s001.pdf-11-SURF

Genes (9): APOA4 CCL18 CPN1 DKK3 ELN HAO1 PTGDS RIPK4 UGT2B7
Column: ADVS-12-e05456-s001.pdf-11-Unnamed_5

Genes (10): CNN1 CRP EFNA1 HPX ITGB2 KIFC2 MAGOH MT1H MUC5B PLGLB2
Column: ADVS-12-e05456-s001.pdf-11-Unnamed_6

Genes (10): BAAT CSPG4 FGG HOXB6 ITGAX MTMR11 ORM1 SNRPD1 TTR VCAN
Column: ADVS-12-e05456-s001.pdf-11-Unnamed_7

Genes (10): ACP5 FAM13A HAMP IGFBP5 IL7R MT1M NDUFB3 NR4A1 OGDHL WFDC2
Column: ADVS-12-e05456-s001.pdf-11-Unnamed_8

Genes (8): CFHR5 COL1A1 HOXB9 IFI30 INMT SLC22A1 TATDN1 VEGFA
Column: ADVS-12-e05456-s001.pdf-11-Unnamed_9

Paper: PMC12631812
